Paper: PMC8652645
Source: Rummagene, which extracts columns of genes from supplementary tables. Genes are given as human symbols even where the study used another organism, and not in the table's order.

Column: br-16-01-01487.nxml--Gene_name_Description
Genes (5): LAMB2, NPHS1, NPHS2, PLCG1, WT1
